Paper: PMC8310909
Source: Rummagene, which extracts columns of genes from supplementary tables. Genes are given as human symbols even where the study used another organism, and not in the table's order.

Column: pore-27-1609868.nxml--Parameters
Caption: as well as ERBB3 (p = 0.014) expression were associated with poor overall survival (**Table 2**)  Univariate and multivariate analyses of clinicopathological characteristics, hub genes with overall survival in TCGA PAAD cohortTCGA PAAD setTSPAN1MSLNC1orf116PKP3CEACAM6BAIAP2L1PPLRAB25ERBB3AP1M2GenderAgeHistologic gradePathologic T stagePathologic N StagePathologic M stageTumor stage
Genes (10): AP1M2 BAIAP2L1 C1orf116 CEACAM6 ERBB3 MSLN PKP3 PPL RAB25 TSPAN1

Column: DataSheet1.CSV--gene
Caption: Click here for additional data file
Genes (36): AGR2 AP1M2 B3GNT3 BAIAP2L1 C1orf116 CAMK2N1 CDS1 CEACAM5 CEACAM6 CGN EPS8L3 ERBB3 FOXQ1 FXYD3 GALNT5 KCNK1 MLPH MSLN MUC13 MYH14 NMU NQO1 PKP3 PLS1 PPL RAB25 RNF128 S100P SDR16C5 SERPINB5 STYK1 TMPRSS4 TNS4 TSPAN1 TUFT1 USH1C

Column: DataSheet2.docx-4-Primer
Caption: Click here for additional data file
Genes (9): AP1M2 BAIAP2L1 C1orf116 CEACAM6 ERBB3 PKP3 PPL RAB25 TSPAN1
